Paper: PMC10795795
Source: Rummagene, which extracts columns of genes from supplementary tables. Genes are given as human symbols even where the study used another organism, and not in the table's order.

Column: diagnostics-14-00106.nxml-Table_1-Gene
Genes (7): GBA1 SNCA LRRK2 SYT17 TEF USP25 ZNF184
